Paper: PMC9196322
Source: Rummagene, which extracts columns of genes from supplementary tables. Genes are given as human symbols even where the study used another organism, and not in the table's order.

Column: nihms-1811464.nxml--Protein
Caption: meiotic chromosome biology and DNA metabolism with special emphasis on DNA repair by HR (**Table 1**)  Selected cancer-testis antigens/genes and their established functions in meiotic chromosome metabolism and homologous recombination with their proposed roles in carcinogenesis [39,56,59,67–70,75–77,80–85,87,89–92,94–103,105–112]BJ-HCC-20ABRME1/C19orf57DMC1HELLSHOP2/PSMC3-IP-MND1HORMAD1HSF2BP/MEILB2MAGE-A4MEIOBPRDM9RAD21LREC8SMC1β, STAG3SPO11SSX familySYCE1, SYCP1, SYCP2SYCP3TEX12
Genes (10): DMC1, HELLS, HORMAD1, MEIOB, PRDM9, RAD21L1, REC8, SPO11, SYCP3, TEX12
